Gene lists read by software from the paper's tables and supplementary files (Rummagene). Names were converted to human gene symbols, whatever the organism studied; row order is not kept.

Genes (697): USP16, DMXL2, ADCY1, TBL1X, ATP5F1A, HPS4, APOBEC3G, ATXN2, TAP1, TSC1, IGSF3, RSAD2, ANP32A, CHST7, SHISAL2A, CITED2, ITIH4, DSG2, ARID5B, KSR1, CFAP95, MAOA, IL33R, CCL17, STK17A, DHX58, ZCCHC3, NDUFS7, GLRX, ZNF239, VAV2, NELFB, STAMBPL1, TULP3, TMPRSS6, PPP1R11, FBXW7, CCDC69, SVBP, IRF7, NME7, TTC39C, RALGAPA1, NOP14, CCL3, MX1, KDSR, TGFB3, CDC14B, WDR37, PACC1, HOOK1, SLC35F1, TOM1, TNFRSF11A, WDR19, GPR87, CCNE2, ANK1, NAPSA, SIGLEC10, CLASRP, PRMT6, MFHAS1, BRD10, SLC30A7, USP9Y, LEPR, CCL22, GALNT7, PECAM1, ABHD5, BICDL1, CD84, GFI1, SANBR, TMEM8B, MRPL20, CYTH3, IPO11, DMD, PIDD1, ESRRA, APOL3, ANKRD33B, CUL4B, SYCE2, BBS12, LIG3, EHD3, MYO9A, PLPP1, POP7, CTNS, GLRX3, OSBPL5, VCF2, P2RX5, CTIF, ADGRV1, CD248, COQ3, IFIT3, PGAP1, LY96, ZMYM1, MBD6, TSPAN17, TLN1, PSMD9, HRAS, PTPRN2, GATAD1, GNB1, TRIM22, PPP2R5A, GTF2IRD1, SF3B3, NEMP2, CNKSR2, TMX4, NET1, COMMD1, SPEG, MFSD2A, PLGRKT, IL1B, ZSWIM8, PCBP3, ITGB1BP1, ATP6V0A1, RMP64, PDCD2L, TIGD7, MUC1, SP100, CD44, MEAF6, HADHA, ACACA, PLA2G4A, SRP68, ZXDB, ARHGEF1, RPS15A, VWA5A, SLC30A6, ZNF267, GIMAP8, ICOS, RRAGA, TRPS1, MGLL, SLC30A5, MET, WDR36, SAMHD1, MLX, CASP3, SNX11, ARL6IP6, KLHL9, ZNF35, FSCN1, CRACR2B, CHIC1, RBM8A, ZSCAN22, BCL2L13, IFT81, DNAJC6, PRKCH, SLC25A1, CKAP4, GALE, FCER1G, LITAF, TNFSF8, TREML2, KDELR1, SLC39A10, TSC22D1, IL12RB2, IL1RN, TTC22, C1orf35, PIGO, AIM2, CIMAP1B, TLR2, RGL1, SH3RF1, ZNF609, ANXA2R, NAA20, TARS2, MYL5, MITD1, COX6A1, PARP9, GAB2, PDE9A, TMEM217, SULT1A1, RUNX2, KCNMB4, GIMAP7, CLDN1, UBE3C, IRAK2, HES6, CIC, GALNT18, HNRNPUL1, MCTP2, CPPED1, RAB11FIP3, LPAR6, TAC1, GHDC, TTYH2, LEPROT, SLC25A15, C1orf162, TMCC2, RAPGEF2, FBXL5, CA2, NOD2, CLDND1, DLC1, BTN3A1, KRTCAP2, PCYT2, NOL4L, BACH2, DRAM1, SLIRP, NRN1, ALG9, TMT1A, GPR84, SLC7A7, PTPN3, TAF12, SLC25A44, ZDHHC8, FZD6, NEK6, MMACHC, RESF1, TCF25, MRPS28, ACOT9, MREG, RNF115, RYBP, THY1, UTP4, CTSB, GSPT2, AIRIM, ZBTB49, CALD1, RAB20, SPIRE1, TRAT1, SENP1, NFKBIA, KLRD1, PIP4P2, KLHL23, TET3, IFI44L, ZNF607, WWC3, FLVCR2, BCL2L14, CUL9, COG6, XBP1, CSF1, CRYZ, PLAAT3, MPPE1, CYB561A3, OSM, SMAD2, MYL12A, USP18, ATP6V0E1, CHM, HS3ST3B1, ALPK1, TTPAL, POTEF, NACC2, SLC26A4, PITPNC1, FPGT, TANC1, FAM120A, RABGAP1, HPS5, TMEM106A, XCL1, MAL, IFNLR1, ZMAT3, CREB3L3, TIFA, EPB41, CCL4, GMFG, HDHD5, DNAJC15, TOGARAM2, AHCYL2, GTPBP4, INSM1, LPXN, FGFBP2, CHST11, RHNO1, NDUFB6, THBS4, SOX8, KDM3B, NTRK1, HSPBP1, SOCS4, TRERF1, RSPH3, BLVRA, FGF2, NUCB1, SBNO2, VPS8, ARRB2, TUBB6, TMBIM6, EIF3A, PI4KA, BCAR3, HRH1, ZNF697, ATP6V1B2, CSNK2B, RHOU, RGP1, ZNF302, EMG1, ANK3, PAG1, PRR5L, ACADVL, IL21, ID2, DPEP2, ZMYND19, B4GALT2, OXCT2, CCDC126, AP1S3, FAM184A, NOP56, CAVIN1, SLC68A1, SUOX, NRP2, WNT5A, FTL, SLAMF7, HOPX, DOK2, DICER1, ELOC, ELOVL7, SLX4, TTC32, STX7, FAM107B, HPCAL1, PRADC1, ANO6, MYH6, MED15, JOSD2, HARS1, MAOB, L3MBTL2, NR3C1, KAT7, MFAP3L, CD27, LYN, FUT7, BCAP31, XAF1, MOSPD2, NRP1, AFF3, USP51, SMAD3, CD7, MLKL, MLLT10, BCS1L, TSLIG3A, SYNGR3, GCH1, ZNF585B, TRIM35, PTPRC, ERCC8, TRAK2, BRF1, HMGA1, HERC5, FCGBP, MAP4K1, GPR155, FKBP3, DTX3L, PANK2, SYP, NCS1, ZBED8L, APLP2, FAM169A, CCL28, HOMER2, GFOD2, EEIG2, GPR18, PIWIL4, VIRMA, BHLHE40, GBP2, VSIG10L, TESPA1, MLLT1, HEMK2, RIPOR2, CXCR5, TMEM205, NARF, ZNF831, SLAMF1, MTRR, COL6A1, WDFY2, IDS, SOCS1, DDX20, S100A8, TESK1, PTGR3, MPL, FN1, FRA10AC1, SMOX, PRKD3, DNAJC19, SLC41A2, PRKCA, WFS1, S100A9, BBS1, WBP1, ZNF780B, MAPK11, SLC50A1, INHBA, ZDHHC7, NCR3LG1, ABHD6, ENC1, NOP10, EML2, EOGT, NSUN4, PTGER4, GATA3, EDARADD, CR2, NSMF, CELSR3, GPSM1, DCPS, SH2D1A, ZNF81, ACVR1, DLST, CPNE8, TPM3, RELB, ZNF280D, RGMB, RELCH, TRMT6, PIK3CD, PHLDA1, MPP1, VCL, HINFP, CYP51A1, ADAM19, PDE4A, CDK11B, S100A6, NOPCHAP1, NSDHL, DEXI, TAB2, TAX1BP1, SIX5, CTSL, HADHB, AVEN, MTFR1, C2orf76, TDP1, WDCP, UBE2F, CARD9, ATP5PF, TFRC, MVK, NOP16, PPP1R14A, PLCG1, VIM, ZNF787, APOL1, MVD, TINF2, ICAM1, ZNF500, CTSO, TMIGD2, RAB29, LRRC32, ALKAL2, PARP3, PPARG, PSMA3, MORN4, SELENOW, AIG1, PRKD2, TBKBP1, SLC33A2, ACKR3, ANXA11, ANKRD27, C1QTNF6, PSMA8, RETREG2, GIMAP1, BCL3, LYRM9, IFITM2, STING1, B3GNT5, STRIP2, DOCK5, SREBF2, STAMBP, MACROD2, ZFTA, CHD7, GRHL1, CAMK2B, MVP, CD46, SGPL1, HYAL3, BCR, LSM10, DTD2, NEDD8, STK25, UBASH3A, SIL1, DNAAF2, ADORA2B, USP20, ECHDC3, DDX51, CCT8, ARHGAP21, HERC3, ARHGAP25, ABCB10, C12orf76, TCHP, PNP, IFITM3, MIPEP, ABAT, VCP, FNBP1, PYHIN1, CYP1A1, SYF2, BCAP29, GBP5, MAD2L2, CD28, NUAK2, NIPAL4, IL13, AHR, RHOF, SURF1, TMEM135, SNX10, VNN2, YTHDF1, SUSD3, ARHGEF10, EHD4, GIMAP4, OAZ2, ECH1, G6PD, CCL20, STAM, C1orf53, TLK1, ARHGAP42, GCNT1, POLR3C, HMGCR, RAB8A, CCDC28B, TNFSF11, PLEKHA7, BEX3, F12, SAMD9L, CHRNA6, TRIM65, EXOC4, ZEB2, ENPP2, TCP11L2, FGD3, SNX20, PSD3, SPART, RAP1B, PIGF, DFFA, GPA33, STX12, FDFT1, PDSS1, MAP2K2, RAMP1, AAK1, CD164, KRT1, ZNF337, HDAC2, USP11, HSPA13, ADA2, IFT80, RAB27B, SAMD9, ELP2, OTOF, RAVER1, SEC31B, CBLB, PDLIM2, LASP1, MALT1, SH3PXD2A, SAXO6, PSEN2, SMAD5, TRAF1, SLC2A6, SIAE, KIF3C, PTPN9, SLC39A8, TXNDC9, LMLN, GBP4, SCRIB, SLCO4C1, CEBPB, LDLR
Column: 13073_2015_237_MOESM7_ESM.xlsx-Illumina_Seq-geneSymbol

Genes (549): GIMAP4, IFITM2, LASP1, PECAM1, IRF7, ZDHHC8, HADHA, ZNF787, SLC30A7, USP16, ARHGEF1, CD7, SUSD3, RAVER1, RALGAPA1, RAP1B, ADA2, NR3C1, GIMAP1, SCRIB, MAD2L2, SLC50A1, PIGF, PITPNC1, ZNF35, C2orf76, PCYT2, CCDC69, STRIP2, PACC1, SAXO6, WDFY2, SGPL1, BLVRA, NRP1, CLDND1, MITD1, GPR18, SLC25A15, SRP68, DCPS, FBXL5, RELCH, RAPGEF2, GNB1, HPCAL1, PRKCA, INSM1, MET, ATP5PF, TRIM22, CCT8, TMEM205, SMOX, MED15, CA2, FGF2, C1QTNF6, C1orf35, MIPEP, PANK2, DPEP2, ZDHHC7, NSUN4, ICAM1, HARS1, GPR84, CASP3, NCS1, RIPOR2, TRAK2, TTC32, BACH2, TMEM135, SLC68A1, PSMD9, SOX8, MAOA, SH3PXD2A, CYB561A3, ENC1, WFS1, HMGCR, FDFT1, DTX3L, CPNE8, OAZ2, CD46, DSG2, OXCT2, ACVR1, FLVCR2, USP11, SLAMF1, HERC5, ALPK1, HPS4, COG6, FUT7, EXOC4, SAMD9, SMAD5, RAB29, PARP3, CUL4B, EEIG2, POP7, IL12RB2, RRAGA, AHCYL2, HERC3, BCAR3, AFF3, WWC3, PYHIN1, ALKAL2, OSM, TAP1, APOL3, CARD9, KLRD1, VCP, CCL22, EIF3A, FCGBP, S100A6, IL1B, TBKBP1, TXNDC9, RABGAP1, GAB2, RNF115, ANO6, CBLB, SNX10, PPARG, SMAD2, SLIRP, SUOX, TOM1, ZNF831, CTSL, MPPE1, TRERF1, TGFB3, CCDC28B, KDM3B, SYP, MX1, PSEN2, SREBF2, GMFG, PPP1R14A, ECH1, STAMBPL1, TNFSF11, MFHAS1, KDELR1, ARHGEF10, GHDC, NUCB1, CFAP95, EPB41, ARHGAP21, LEPR, PTGER4, ZXDB, TARS2, PPP1R11, MYH6, KRTCAP2, PARP9, MAP4K1, TCP11L2, JOSD2, AIRIM, ATP6V0A1, SLC25A44, SLC33A2, UBE3C, ATP6V1B2, TUBB6, CTSO, TIGD7, TAF12, CD164, PTPRC, SLX4, NOP16, SPIRE1, STX12, GTPBP4, PRMT6, BTN3A1, OTOF, FAM184A, SIL1, CUL9, KAT7, CIMAP1B, NDUFS7, XBP1, BCS1L, HRH1, ATP6V0E1, GCH1, MPL, SLC39A10, EMG1, DLST, CAMK2B, DOK2, TDP1, MUC1, RELB, GALE, AIM2, SMAD3, PRKD3, TREML2, PIDD1, SHISAL2A, ZCCHC3, LIG3, PPP2R5A, DHX58, PDE9A, CCL20, VAV2, LDLR, SOCS1, RETREG2, STAMBP, TIFA, HADHB, PDSS1, LSM10, ACACA, RHOF, IFI44L, TRAF1, ARRB2, PLGRKT, SLC25A1, USP18, MOSPD2, SURF1, CLDN1, CRACR2B, C12orf76, PRR5L, LRRC32, CHST7, TMIGD2, ECHDC3, GATA3, CLASRP, APOBEC3G, CXCR5, CHM, ATP5F1A, NEMP2, PIK3CD, NAA20, FNBP1, ADGRV1, RAB11FIP3, WBP1, NEDD8, EML2, ZSWIM8, NOP10, ARHGAP25, ABCB10, VIRMA, VWA5A, ANK1, RHNO1, VIM, SIGLEC10, PLCG1, PIGO, GFI1, CELSR3, IDS, TBL1X, BHLHE40, KLHL9, NELFB, DEXI, ZNF500, NEK6, FAM120A, ADORA2B, TESK1, VPS8, COX6A1, COQ3, TLK1, SVBP, ZNF337, CCNE2, RAMP1, DDX51, POTEF, IL1RN, CDC14B, TCF25, ELOC, PHLDA1, HYAL3, TSC22D1, NDUFB6, BCL2L13, CYP51A1, SNX20, VCF2, VCL, ZNF239, P2RX5, HEMK2, SLC2A6, ATXN2, NOP14, ESRRA, CSNK2B, MLX, C1orf162, BEX3, PLPP1, SELENOW, CD27, RHOU, MAPK11, IRAK2, PAG1, LPAR6, HDHD5, PLA2G4A, MTRR, TTPAL, ID2, LITAF, ABHD6, TAC1, FBXW7, NSDHL, PDCD2L, STAM, SBNO2, PSMA3, BBS1, NSMF, BRD10, CD44, PNP, ADAM19, ITGB1BP1, RMP64, ANXA11, IFNLR1, ARID5B, UBE2F, ARL6IP6, THY1, CKAP4, SEC31B, TOGARAM2, MLKL, SAMD9L, WDR37, IGSF3, EHD4, MLLT10, L3MBTL2, GBP2, ELP2, BCAP31, CEBPB, AVEN, GIMAP7, ABAT, CDK11B, ITIH4, TNFSF8, SYCE2, LYN, SP100, ACADVL, TMBIM6, MVK, CCL28, CIC, SF3B3, LPXN, WDR19, HOMER2, NOPCHAP1, CAVIN1, FCER1G, COMMD1, TMPRSS6, GLRX, GPA33, AIG1, RGL1, HSPA13, BRF1, MVP, TFRC, CREB3L3, TSLIG3A, FSCN1, MALT1, AAK1, PCBP3, F12, NTRK1, FTL, NUAK2, GLRX3, HPS5, S100A9, MAL, HES6, UBASH3A, HOPX, TSPAN17, NCR3LG1, NME7, IFITM3, PLAAT3, STX7, MVD, RYBP, SIX5, TULP3, HSPBP1, PTGR3, BCL3, GFOD2, RSPH3, CTNS, GBP5, MYO9A, DNAJC19, SLC39A8, CD248, FGFBP2, MBD6, RSAD2, SULT1A1, MYL12A, MAP2K2, TRIM65, G6PD, PRKD2, CCL3, OSBPL5, FGD3, TMEM106A, UTP4, FAM107B, HDAC2, STING1, CITED2, TTC39C, APLP2, DNAJC15, SLC30A5, SYF2, PTPN3, TSC1, C1orf53, HRAS, HMGA1, FKBP3, HOOK1, ABHD5, ANKRD27, ZBED8L, WDCP, XAF1, ACOT9, TLN1, DFFA, POLR3C, HINFP, S100A8, CTIF, WDR36, MRPS28, BCAP29, MMACHC, ALG9, TINF2, ANXA2R, KSR1, TAX1BP1, TPM3, ZNF609, RAB8A, MPP1, PRADC1, ZNF302, PRKCH, STK25, SNX11, CHD7, GIMAP8, AHR, TRAT1, EDARADD, PI4KA, GSPT2, DICER1, RESF1, MRPL20, MEAF6, MYL5, TMEM8B, CALD1, ICOS, ANP32A, ZMYND19, SH2D1A, LEPROT, ZMAT3, CRYZ, IPO11, NET1, YTHDF1, RUNX2, NAPSA, NFKBIA, NOP56, VNN2, IL33R, TMX4, RPS15A, LY96, TCHP, NARF, ZBTB49, CD28, GBP4, PIP4P2, CTSB, KDSR
Column: 13073_2015_237_MOESM7_ESM.xlsx-Illumina_Arrays-geneSymbol

Genes (670): CARD9, OXCT2, ADAM19, TRIM22, AFF3, TTC39C, LDLR, STK25, HRAS, TESK1, ALPK1, MVK, CCT8, RETREG2, HSPA13, TNFRSF11A, CTSO, RYBP, GLRX3, MGLL, TINF2, RAB8A, CYB561A3, OSBPL5, ADORA2B, MVP, DNAJC19, RIPOR2, CUL9, RUNX2, ZDHHC7, IPO11, XCL1, STK17A, MREG, COMMD1, RHNO1, RAB11FIP3, FZD6, ENC1, RRAGA, SMOX, SAMHD1, KDELR1, SLC2A6, POP7, LITAF, TLR2, DMD, C1orf35, USP51, DOCK5, ZNF239, USP11, CFAP95, GIMAP8, RMP64, LMLN, TAB2, RAPGEF2, CIC, RAMP1, KLRD1, LEPR, TRAT1, CSF1, SMAD5, TANC1, CXCR5, HADHA, BLVRA, USP9Y, TRPS1, CTSL, PTPRC, WDFY2, TMEM135, GTF2IRD1, PIWIL4, EML2, IDS, TARS2, C2orf76, PI4KA, S100A9, MFSD2A, COG6, GNB1, TSC22D1, TMEM106A, ITIH4, KIF3C, CHST11, EOGT, PDCD2L, FDFT1, HNRNPUL1, PHLDA1, NOPCHAP1, IFT81, PTPRN2, FGFBP2, ZNF607, ZMYM1, PAG1, VCL, NAA20, SOCS4, SAMD9L, PSMA3, LPAR6, TXNDC9, IL33R, DDX20, GALE, CHIC1, MAPK11, DEXI, ELP2, ARHGEF10, NOP56, ZMYND19, MIPEP, IL13, NELFB, CKAP4, GALNT18, GIMAP1, C12orf76, PTGR3, MAP4K1, NOL4L, TET3, ACADVL, WFS1, NACC2, PITPNC1, HOPX, CHD7, TBKBP1, HINFP, PLCG1, PSMD9, SNX10, FLVCR2, UBASH3A, SAXO6, OSM, CHM, ZNF280D, IFI44L, TFRC, C1orf53, CEBPB, ZBTB49, CRYZ, SIL1, IL1RN, USP16, RALGAPA1, GPSM1, WDR36, AP1S3, SP100, PRR5L, ICAM1, GBP5, NRP1, GPA33, MPL, FAM184A, CHRNA6, ACACA, PDLIM2, TBL1X, NOP10, APLP2, P2RX5, TCP11L2, APOBEC3G, CLDN1, ZMAT3, RGMB, DFFA, BACH2, C1orf162, CD7, CTSB, SPART, THBS4, EIF3A, FAM120A, SELENOW, IL1B, ATP6V0A1, MED15, GPR18, TTC32, HERC5, CYP51A1, PIGO, STAM, CCL20, NCR3LG1, BCL2L14, TCF25, CITED2, CCL22, WDCP, PPP1R14A, SAMD9, AIRIM, MAD2L2, DCPS, CCDC126, B4GALT2, CCL28, ZNF337, RAP1B, DLC1, TTPAL, NDUFB6, VCP, SLC25A1, SMAD3, MYO9A, IFITM2, CD164, PARP9, CUL4B, SYP, NARF, TAC1, NOP16, CD84, SGPL1, SOX8, BCR, MTFR1, VIM, GTPBP4, SMAD2, CD248, STRIP2, NR3C1, GIMAP4, F12, AIG1, MCTP2, TMIGD2, TUBB6, ZSCAN22, IRF7, PECAM1, TRAF1, DTD2, CCL17, SUSD3, PRKCH, TESPA1, BCAR3, ANK3, ALG9, ACKR3, S100A6, HARS1, IL12RB2, GPR84, FTL, CA2, C1QTNF6, HDAC2, TRAK2, CD46, TDP1, ABHD5, HPS4, PPARG, VPS8, TRERF1, HMGCR, CALD1, GRHL1, TAP1, MMACHC, SPEG, PLEKHA7, SLC39A10, POLR3C, BEX3, MAOA, RABGAP1, SNX11, IGSF3, STAMBPL1, CAVIN1, SUOX, INHBA, AIM2, SLC25A15, ERCC8, GSPT2, PTPN3, ELOVL7, MFAP3L, SF3B3, LY96, KRTCAP2, TMX4, GATAD1, SNX20, TIGD7, PRKD2, ELOC, MPPE1, MEAF6, ARHGEF1, CPNE8, BBS12, TTYH2, TMPRSS6, GALNT7, VNN2, EPB41, HES6, YTHDF1, CYP1A1, BHLHE40, VWA5A, GPR87, MFHAS1, TSLIG3A, MUC1, ARHGAP42, USP20, EEIG2, ANK1, ZNF585B, CELSR3, CRACR2B, MOSPD2, SLC7A7, COL6A1, SENP1, DSG2, PDE4A, MTRR, FCGBP, CSNK2B, JOSD2, GFI1, HS3ST3B1, APOL3, HPS5, FAM107B, CNKSR2, ACVR1, RAB20, RSPH3, UBE3C, GHDC, AVEN, RNF115, SLC35F1, PANK2, TOM1, ZNF302, AHR, CIMAP1B, GMFG, MACROD2, ITGB1BP1, ZNF831, FKBP3, CASP3, IFIT3, CD27, TAX1BP1, DNAJC6, CLDND1, PIK3CD, SLC39A8, SIAE, ARHGAP21, PCYT2, MRPL20, MORN4, ADCY1, ZEB2, KAT7, SLC50A1, PLGRKT, KCNMB4, ABAT, PRKCA, IFNLR1, BRF1, ARID5B, TNFSF11, RELB, KLHL23, STX12, STX7, COQ3, ZSWIM8, NIPAL4, MAOB, TLK1, CCDC69, TMT1A, ICOS, CCL4, APOL1, SLC68A1, PPP1R11, ZNF35, HRH1, DICER1, BRD10, ATXN2, TRMT6, TMCC2, ZNF81, TRIM35, CD28, CCNE2, PYHIN1, ACOT9, PCBP3, MYH6, GBP2, MYL5, CR2, NOP14, ECH1, TPM3, HOOK1, ZNF267, STING1, OAZ2, LYRM9, BCL2L13, SLAMF7, GCH1, ANP32A, DNAJC15, FN1, MLLT1, MLX, MRPS28, RAB29, GAB2, WDR19, UTP4, ALKAL2, NFKBIA, CTNS, SANBR, SLC30A7, PACC1, PNP, KDSR, STAMBP, WWC3, RSAD2, EHD3, PSD3, AHCYL2, SCRIB, MX1, MYL12A, ANKRD27, GCNT1, BTN3A1, TMEM205, SULT1A1, INSM1, NOD2, CDC14B, PRKD3, VCF2, PDE9A, CPPED1, SOCS1, SLC26A4, TCHP, SLIRP, PDSS1, PSEN2, CD44, CCDC28B, DHX58, AAK1, MITD1, GATA3, BCAP29, ANXA2R, TLN1, SLC30A6, IFT80, EHD4, NSUN4, KRT1, DLST, NEK6, RAB27B, NEDD8, ZBED8L, ATP5PF, ENPP2, ATP6V1B2, SIGLEC10, IRAK2, DRAM1, RBM8A, LASP1, KSR1, SYF2, RHOF, MBD6, EMG1, ARL6IP6, GLRX, DMXL2, EXOC4, HERC3, RPS15A, GPR155, DNAAF2, SRP68, G6PD, ZFTA, XBP1, IFITM3, VSIG10L, NRN1, LSM10, NSMF, ATP5F1A, MPP1, DTX3L, PTPN9, ID2, ZNF500, SH2D1A, ADA2, FRA10AC1, SLC41A2, NSDHL, MAP2K2, VAV2, NTRK1, KDM3B, NET1, HDHD5, PARP3, NAPSA, NME7, ADGRV1, CBLB, MAL, PRMT6, MVD, RGP1, TREML2, SREBF2, TAF12, ABHD6, BCL3, KLHL9, FAM169A, BCS1L, SH3RF1, ESRRA, USP18, SYNGR3, COX6A1, DPEP2, ARRB2, RELCH, WNT5A, FNBP1, ZNF780B, RESF1, THY1, PIDD1, CYTH3, SEC31B, MLLT10, RHOU, TIFA, SLAMF1, HPCAL1, PLAAT3, ABCB10, SBNO2, NDUFS7, TMEM8B, PTGER4, PIP4P2, SPIRE1, IL21, L3MBTL2, XAF1, PLPP1, B3GNT5, ECHDC3, HSPBP1, FBXL5, BBS1, TNFSF8, SLC30A5, PIGF, TMBIM6, RGL1, TMEM217, HEMK2, LRRC32, ANO6, CLASRP, BCAP31, ZNF697, SLX4, FUT7, GBP4, LPXN, GFOD2, HMGA1, NEMP2, CHST7, FCER1G, MLKL, BICDL1, TRIM65, ANKRD33B, PRADC1, FBXW7, TOGARAM2, FPGT, FGD3, PLA2G4A, SLCO4C1, S100A8, ANXA11, RAVER1, ARHGAP25, ATP6V0E1, ZDHHC8, SVBP, MALT1, ZCCHC3, GIMAP7, TSC1, DOK2, SURF1, LEPROT, UBE2F, HADHB, FGF2, TULP3, SLC25A44, LIG3, PGAP1, VIRMA, TTC22, PSMA8, ZNF609, TSPAN17, MET, HOMER2
Column: 13073_2015_237_MOESM7_ESM.xlsx-Affymetrix_Arrays-geneSymbol

Genes (416): OCSTAMP, EGFL7, MADD, GOLGA8B, AMOT, TSHZ2, S100PBP, DENND3, TYMP, SQSTM1, INSRR, ETNK2, ITGAX, PPP1R2B, ABT1, ARRB1, ZNF384, PLIN2, CD33, CCNL2, EXT1, HK3, TPT1, COL26A1, HCN2, ZNF784, IL31, SACK1E, TRPM2, XKRX, ATP1A3, TMEM243, SPOCD1, DGCR2, TET1, POLR1A, CCDC146, GNAZ, CILK1, RPL39, ARHGAP42, CUTC, ATP1A4, CCDC3, IL23R, RIPK4, GLUD2, BRSK2, UQCRB, S100A1, FURIN, WDR31, NYNRIN, APOD, CDKN1A, SERPING1, EFNA5, LZTS2, BMP1, VAV1, SLC5A3, BNIP3, COL6A2, SMYD2, UVSSA, CA6, MAP3K6, MED10, UCN, TMEM51, ACACB, ACVR1B, PLA2G4B, GEM, NGEF, SCAMP4, PABIR1, CCDC7, HSPG2, RPS29, COQ6, ZYG11B, QKI, FRAS1, SLC66A2, KCNC3, PHLPP1, MITF, STK35, PGP, KIRREL1, ROR1, ZNF217, WNT8B, AATF, SNTA1, DAXX, SMARCE1, KANK3, FILIP1L, ABCA2, TSPAN9, SERPINA1, LGALS9, HLA-DOA, NACC1, YJU2, TUBG2, SLC4A4, CA11, FBXO44, REV1, CEP112, GPRASP2, RASAL2, REEP1, GTF2H3, MGAT1, UNC5C, RHPN2, HIVEP2, HID1, PPFIA4, IGLON5, SMAGP, CH25H, CYP2D7, CCNG2, KLF8, TJP2, CD1A, PIK3CG, CCR6, CFTR, PLCH2, LGMN, TNFRSF19, DRC4, SIGLEC12, ETV7, ESR1, ISL2, TMEM120B, GNB5, GDF11, TANGO6, SIGLEC1, PDCD1LG2, P2RY14, VPS13D, MNMIP1, GNRHR, CCP110, TTLL11, OSCAR, CASTOR1, MIDEAS, TNS1, AEBP2, LAMA5, HTT, KHDRBS3, RHD, KCNH3, SCARF1, ACP5, MYO9B, COBLL1, EPHB1, TFPI, G0S2, RAD9B, FOXJ2, TTN, CD22, SSTR3, TRADD, TLN2, TIMP4, GUCA1A, FNTB, LDLRAD2, GRINA, LMTK3, FSTL1, STOX1, DGKG, SHISA2, RGS9, PEX5L, HLA-DRB1, SEMA3C, REV3L, AURKC, ARHGDIB, TG, SLC6A17, NTNG1, EBF4, KCNH2, ESRP1, ABCD3, NEGR1, REL, CFDP1, PRR29, CLCN4, CYP7B1, UBQLNL, CHST10, COLQ, MTSS1, CCRL2, UST, SFN, MSL1, DOCK9, EDA, APBB3, MAP3K8, SNX2, FAM110B, CTU1, PNMA5, FSTL4, CDHR2, RAB34, CCR7, RPL23, AADAT, ZNF496, CXCR3, IFIT5, TBL1XR1, IRAK3, MRPL55, AGFG1, DIRAS1, HDX, ATP8B4, GPR34, LETM2, CPE, C17orf107, CMYA5, XRN1, AFF2, GPATCH11, OSCP1, CHDH, UACA, ALDH1A2, FRAT2, GAL3ST4, TP73, SAT2, TPRN, PLEKHA6, HYDIN, GAD1, WASHC5, SSH1, TPH1, CYP2C18, SLC7A8, RALGDS, RAB3D, TSSK2, CROCC, IRF2BP1, MKRN1, AGAP3, SENP2, MPZL3, ODAD1, CAT, C2CD2, MCTP1, G2E3, SHISA8, MEX3A, TRAF3IP2, MAPK12, GBP7, HDAC10, FBXO48, CRIP2, FAM167A, C1orf226, KDM2B, YBX2, TTC7A, SCAMP5, CCL2, IKZF2, ATG9B, XIRP1, SLC47A1, PDE3A, SMARCA1, CLSTN3, TBXA2R, MATK, OGDHL, OPCML, SSC4D, TMPRSS13, CD96, CLDN5, TMEM63C, IL6, FIGNL2, TMEM278, HECW2, BST1, SLC5A10, TEX14, LIPG, STUM, PROS1, BEGAIN, CHN2, RGL4, PRODH, SART1, RPL38, PIP5K1C, DTX1, PTPRB, USP12, DBP, MAML3, SYT17, INAFM1, DUS3L, CLIP2, GIPC2, TIE1, KDM4D, FAM124B, S1PR3, TMEM37, CHCHD10, MTERF4, WDFY3, CST3, BOC, D2HGDH, PIGY, ITGA2, PARD6B, DYNLT3, RAPGEF3, DNM2, RUFY4, ZNF488, RETREG1, HLF, NUDT10, ENTPD1, PLIN4, FES, ST3GAL2, LRRFIP1, ARHGAP9, GNA14, SPIB, PARP10, SPSB1, RGS17, AKR7A3, VPS26B, CLMB, CXCL9, NDOR1, PHYHD1, GALNT9, ZNF425, STPG1, BACE2, DEPDC7, EVA1A, HECTD4, TMEM45B, VSIG4, PRKG2, NLRC3, PTPN1, RTN4RL2, DHDH, NFAT5, OLAH, H1-4, MYH7, POMT2, APBA1, HES1, MYO3B, IFI30, ZNF583, FAM110C, CRH, CCR1, P3H3, CAMKK1, TBC1D10C, DTX3, B4GALNT1, FBXO41, ABCC1, RGS14, IFIH1, LAIR1, ZUP1, CERCAM, FOXJ1
Column: 13073_2015_237_MOESM8_ESM.xlsx-SI_Table4_Exp_txt-geneSymbol

Paper: PMC4654807
